Source: Rummagene, which extracts columns of genes from supplementary tables. Genes are given as human symbols even where the study used another organism, and not in the table's order.

Genes (7): DNAJB1, GAPDH, HSF1, HSP90AA1, HSPA1A, HSPB1, PKM
Column: mmc1.docx-3-Gene

Paper: PMC12284536
